Paper: PMC3868364
Gene lists read by software from the paper's tables and supplementary files (Rummagene). Names were converted to human gene symbols, whatever the organism studied; row order is not kept.

Column: v1.xml-Table_2-Gene
Genes (6): C4BPA, CFH, CR1, CR2, F13B, F5
